Paper: PMC10899660
Source: Rummagene, which extracts columns of genes from supplementary tables. Genes are given as human symbols even where the study used another organism, and not in the table's order.

Column: 41467_2024_46141_MOESM4_ESM.xlsx-Ece1-IV_vs_Ctrl-gene_name
Genes (11): APOLD1, DMRT3, EGR1, GORASP1, IL17C, NUDT4, PTX3, SGPP2, SLC8A1, TMBIM4, TNFSF12-TNFSF13

Column: 41467_2024_46141_MOESM4_ESM.xlsx-Ece1-VII_vs_Ctrl-gene_id; 41467_2024_46141_MOESM4_ESM.xlsx-Ece1-VII_vs_Ctrl-gene_name
Genes (13): ANKRD11, APOLD1, BIRC2, BIVM-ERCC5, CFAP298-TCP10L, NCAM1, PTGES3L-AARSD1, SLC6A6, TAB2, TNFSF12-TNFSF13, TXNDC5, ZBED1, ZNF322

Column: 41467_2024_46141_MOESM4_ESM.xlsx-Ece1-VIII_vs_Ctrl-gene_id; 41467_2024_46141_MOESM4_ESM.xlsx-Ece1-VIII_vs_Ctrl-gene_name
Genes (13): ASPRV1, BIVM-ERCC5, CDC42SE2, GORASP1, PTGES3L-AARSD1, RNF103-CHMP3, SLC6A6, TGFBR1, TNFSF12-TNFSF13, TXNDC5, ZNF286A, ZNF429, ZNF791

Column: 41467_2024_46141_MOESM6_ESM.xlsx-Supplementary_Data_3-Supplementary_Data_3_List_of_human_interactors_for_each_Ece1_peptide_related_to_Fig_2
Genes (112): ACD, ACTN3, ACTN4, AIRIM, BEND2, BMAL1, C1QTNF1, C1orf116, CA8, CATIP, CCDC102B, CCNC, CDKN2C, CLIP1, CNPY2, DPP8, EML1, EMSY, ESRRG, G2E3, GTSE1, HDAC7, HECTD3, HSFY1, HSFY2, IGFN1, KRTAP10-1, KRTAP10-10, KRTAP10-11, KRTAP10-12, KRTAP10-2, KRTAP10-3, KRTAP10-4, KRTAP10-5, KRTAP10-6, KRTAP10-7, KRTAP10-8, KRTAP10-9, LDLRAP1, MALSU1, MCMBP, MLX, MORN3, NEIL2, NFYB, NUFIP2, OR1M1, OR7A10, OR7A17, OR7A5, OR7C1, OR7C2, OR7D2, OR7D4, OR7E24, OR7G1, OR7G2, OR7G3, PACSIN1, PACSIN2, PBX3, PHF11, PLCD4, PPP2CA, RB1, RHOA, RNH1, RRS1, SETDB2-PHF11, SHTN1, SNAPC5, STARD7, TADA2B, TDP1, TEX2, TP53BP1, TSNAX, UBTD2, VCL, ZFAND2B, ZFP3, ZFP37, ZNF112, ZNF23, ZNF286A, ZNF3, ZNF354A, ZNF420, ZNF436, ZNF506, ZNF527, ZNF540, ZNF568, ZNF582, ZNF594, ZNF619, ZNF624, ZNF658, ZNF660, ZNF675, ZNF682, ZNF700, ZNF714, ZNF723, ZNF727, ZNF735, ZNF829, ZNF84, ZNF846, ZNF879, ZNF883, ZNF891

Column: 41467_2024_46141_MOESM6_ESM.xlsx-Supplementary_Data_3-Unnamed_1
Genes (171): ACD, ACTN3, ACTN4, AIRIM, ASPH, BANP, BEND2, BLOC1S6, BYSL, C22orf31, CAGE1, CCDC102B, CCNC, CCNH, CD33, CDKN2C, CEP19, CHCHD2, CIB3, CIRSR, CKLF, COG8, CPNE6, CPSF1, DMTN, DNAJB2, DRC3, DTX2, EML1, EMSY, ERV3-1-ZNF117, ESRRG, FAM89A, FCAR, FKBP6, FXR2, G2E3, GABPB1, GCM2, GLRX3, GNL3, GPANK1, GRN, GSTT4, HYDIN, KIAA0825, KLHL32, KRTAP10-1, KRTAP10-10, KRTAP10-11, KRTAP10-12, KRTAP10-2, KRTAP10-3, KRTAP10-4, KRTAP10-5, KRTAP10-6, KRTAP10-7, KRTAP10-9, KYNU, LCK, LILRA1, LILRA2, LILRA3, LILRB1, LILRB2, LILRB3, LILRB4, LILRB5, LIMS1, LIMS3, LIMS4, MCMBP, MID2, MKRN1, MKRN3, MORN3, MYBL2, MYL6, MYL6B, NEIL2, NIBAN1, NLRC4, NME7, NTM, NUFIP2, OIT3, OPCML, OR1M1, OR7A10, OR7A17, OR7A5, OR7C1, OR7C2, OR7D2, OR7D4, OR7E24, OR7G1, OR7G2, OR7G3, PACSIN1, PACSIN2, PAF1, PDE4A, PDE4C, POMP, PPP2CA, PPP2R1A, PRMT7, RB1, RBCK1, RCAN2, RCOR3, RHOA, RNH1, SEC23B, SFI1, SFN, SIGLEC6, SLC25A30, SNAPC5, SNX8, SPIC, SPRED2, TADA2B, TAF1B, THPO, TRIM50, TRIM73, TRIM74, TRIP10, TXNDC5, UBTD2, UBXN2B, VPS28, XAB2, XRCC4, XRN2, ZBED1, ZNF100, ZNF107, ZNF117, ZNF138, ZNF202, ZNF23, ZNF254, ZNF420, ZNF429, ZNF430, ZNF487, ZNF493, ZNF506, ZNF572, ZNF619, ZNF626, ZNF66, ZNF675, ZNF676, ZNF678, ZNF681, ZNF695, ZNF700, ZNF708, ZNF718, ZNF729, ZNF730, ZNF732, ZNF738, ZNF90, ZNF91, ZNF92, ZNF99

Column: 41467_2024_46141_MOESM6_ESM.xlsx-Supplementary_Data_3-Unnamed_2
Genes (47): ACD, BEND2, BYSL, CCNC, CCNH, CDX1, DNAAF19, DRC3, ESRRG, G6PC2, GLRX3, HEPACAM, HSFY1, HSFY2, IST1, MRFAP1, MRFAP1L1, NEK6, OR7A10, OR7A17, OR7A5, OR7C1, OR7C2, OR7D2, OR7D4, OR7E24, OR7G1, OR7G2, OR7G3, PGGHG, PNKP, PPP2CA, RB1, SCEL, SFI1, SNAPC3, SPAG8, SPRED2, THPO, TSTD2, TXNDC5, UBA6, UBXN2B, ZNG1A, ZNG1B, ZNG1E, ZNG1F

Column: 41467_2024_46141_MOESM6_ESM.xlsx-Supplementary_Data_3-Unnamed_3
Genes (185): ACD, AHNAK, AIRIM, ALG11, ARFGAP1, ARPC3, ASH2L, ATG12, ATG9A, BANP, C4orf33, CA8, CAGE1, CARF, CCDC198, CCDC70, CCNC, CCNH, CD33, CDC34, CDCA7L, CDX1, CERT1, CFAP298, CHCHD2, CINP, CIRSR, CKB, CKM, CNPY2, COL20A1, COPB1, COQ3, CPNE6, CPSF1, CPSF4, CSTPP1, CUTC, CYREN, DCUN1D2, DGKG, DMTN, DNAAF19, DTX2, EIF4EBP1, EML1, FAM221A, G2E3, GLRX3, GPANK1, GPR68, GYS1, HECTD3, HMBOX1, HOXA1, ING3, KANK2, KAZN, KIAA0825, KLHL32, KRTAP10-1, KRTAP10-10, KRTAP10-11, KRTAP10-12, KRTAP10-2, KRTAP10-3, KRTAP10-4, KRTAP10-5, KRTAP10-6, KRTAP10-7, KRTAP10-8, KRTAP10-9, KYAT1, KYNU, LCK, LCN8, LMBR1L, LYNX1-SLURP2, LYZL6, MBD4, MCFD2, MCM2, MCRS1, MID2, MKRN1, MKRN3, MRFAP1, MRFAP1L1, NAGK, NEK6, NELL1, NIBAN1, NMRK1, NTN4, NUP62CL, OIT3, OR7A10, OR7A17, OR7A5, OR7C1, OR7C2, OR7D2, OR7D4, OR7E24, OR7G1, OR7G2, OR7G3, PACSIN1, PACSIN2, PDE4A, PDE4C, PDE4D, PGGHG, PMS1, PNKP, POMP, POPDC2, PPP2CA, PPP6R2, PRKAG1, PSCA, RABL6, RASA1, RBBP5, RBX1, RIMBP2, RIPPLY1, RNH1, RRS1, RTN1, RWDD4, SFI1, SHTN1, SIGLEC6, SKIC8, SLA, SMAD1, SMYD3, SNAPC3, SNPH, STAC, STAC2, TAF1B, TBC1D23, THADA, THAP10, TPM3, TPM4, TRAPPC2L, TSTD2, TTC14, TXNDC5, UBA6, UBTD1, UBXN2B, USHBP1, UTP14A, UTP14C, VPS39, YJU2, ZBTB16, ZBTB49, ZFYVE26, ZNF101, ZNF136, ZNF20, ZNF202, ZNF23, ZNF420, ZNF439, ZNF440, ZNF443, ZNF487, ZNF563, ZNF572, ZNF619, ZNF625, ZNF627, ZNF669, ZNF700, ZNF709, ZNF799, ZNF830, ZNF844, ZNF878

Column: 41467_2024_46141_MOESM6_ESM.xlsx-Supplementary_Data_3-Unnamed_4
Genes (200): ACD, ACTN3, ACTN4, ALG11, ARIH2, ASH2L, ASPH, BAGE, BAGE3, BAGE4, BAGE5, BMAL1, C1QTNF1, C1QTNF6, C1orf116, CA8, CCL16, CCNH, CD22, CD300LG, CD33, CDH11, CDX1, CENATAC, CEP19, CFAP70, CIAPIN1, CIB3, CLIP1, CMBL, CNPY2, COG4, COPS8, CPNE4, CPNE6, CPSF1, CRYBA1, DCUN1D4, DGKG, DMTN, DNAAF19, DRC3, DTX2, DUS1L, EME1, EML1, EMSY, ESRRG, EYA3, FAM221A, FAM89A, FCAR, FXR2, G2E3, GABRG1, GATA2, GCM2, GLRX3, GP1BA, GTSE1, HDAC7, HECTD3, HGS, HMBOX1, ING3, INPP5K, INTS12, KANK2, KDM8, KIAA0825, KIAA1586, KRTAP10-1, KRTAP10-10, KRTAP10-11, KRTAP10-12, KRTAP10-2, KRTAP10-3, KRTAP10-4, KRTAP10-5, KRTAP10-6, KRTAP10-7, KRTAP10-9, KYNU, LILRA1, LILRA2, LILRA3, LILRB1, LILRB2, LILRB3, LILRB4, LILRB5, MALSU1, MAPRE3, MCMBP, MID2, MINDY1, MKRN3, MLX, MON2, MORN3, MTMR4, NAV1, NELFA, NELFCD, NELL1, NMRK1, NOP58, NR1H2, NTM, NUFIP2, OPCML, OR7A10, OR7A17, OR7A5, OR7C1, OR7C2, OR7D2, OR7D4, OR7E24, OR7G1, OR7G2, OR7G3, OTUB1, PACSIN1, PACSIN2, PARD6B, PBX3, PCNP, PDE4D, PGGHG, PHF12, PLCD4, PNKP, PPP2CA, PRKACB, PRKAG1, PRKAG2, PRMT7, PSMD2, RBBP7, RBP3, RFPL1, RFPL2, RFPL3, RIMBP2, RNF181, RNH1, RRS1, SCAF1, SCNM1, SEC23B, SIGLEC6, SLA, SLC22A17, SMAD1, SMARCB1, SMCO1, SNAPC3, SNF8, SNPH, SNRNP25, SPAG8, STAC2, STARD7, STRIP2, TADA2B, TGM2, TNFAIP8L2-SCNM1, TPM3, TPM4, TRIM32, TRIP10, TSTD2, TUBG1, TUBG2, UBXN2B, UEVLD, USB1, UTP14A, UTP14C, VPS33A, WASHC3, XPO5, XRCC4, XRN2, ZBTB16, ZC3HC1, ZIK1, ZNF202, ZNF304, ZNF410, ZNF417, ZNF418, ZNF551, ZNF587, ZNF772, ZNF773, ZNF776, ZNF814, ZSWIM2

Column: 41467_2024_46141_MOESM6_ESM.xlsx-Supplementary_Data_3-Unnamed_5
Genes (8): MLLT11, NUFIP2, RHOA, TADA2B, TXNDC5, UBTD2, XRCC4, ZNF23

Column: 41467_2024_46141_MOESM6_ESM.xlsx-Supplementary_Data_3-Unnamed_6
Genes (15): ACD, AP4M1, CCNC, CKB, CKM, EIF2B2, EMSY, GTSE1, HEPACAM, MDM2, MORN3, NTM, OPCML, TADA2B, ZMIZ2

Column: 41467_2024_46141_MOESM6_ESM.xlsx-Supplementary_Data_3-Unnamed_7
Genes (6): CKB, CKM, MDM2, RHOA, TADA2B, UBTD2

Column: 41467_2024_46141_MOESM7_ESM.xlsx-Annotation-original_id
Genes (440): ACD, ACTN3, ACTN4, AHNAK, AIRIM, ALG11, AP4M1, ARFGAP1, ARIH2, ARPC3, ASH2L, ASPH, ATG12, ATG9A, BAGE, BAGE3, BAGE4, BAGE5, BANP, BEND2, BLOC1S6, BMAL1, BYSL, C1QTNF1, C1QTNF6, C1orf116, C22orf31, C4orf33, CA8, CAGE1, CARF, CATIP, CCDC102B, CCDC198, CCDC70, CCL16, CCNC, CCNH, CD22, CD300LG, CD33, CDC34, CDCA7L, CDH11, CDKN2C, CDX1, CENATAC, CEP19, CERT1, CFAP298, CFAP298-TCP10L, CFAP70, CHCHD2, CIAPIN1, CIB3, CINP, CIRSR, CKB, CKLF, CKM, CLIP1, CMBL, CNPY2, COG4, COG8, COL20A1, COPB1, COPS8, COQ3, CPNE4, CPNE6, CPSF1, CPSF4, CRYBA1, CSTPP1, CUTC, CYREN, DCUN1D2, DCUN1D4, DGKG, DMTN, DNAAF19, DNAJB2, DPP8, DRC3, DTX2, DUS1L, EIF2B2, EIF4EBP1, EME1, EML1, EMSY, ERV3-1-ZNF117, ESRRG, EYA3, FAM221A, FAM89A, FCAR, FKBP6, FXR2, G2E3, G6PC2, GABPB1, GABRG1, GATA2, GCM2, GLRX3, GNL3, GP1BA, GPANK1, GPR68, GRN, GSTT4, GTSE1, GYS1, HDAC7, HECTD3, HEPACAM, HGS, HMBOX1, HOXA1, HSFY1, HSFY2, HYDIN, IGFN1, ING3, INPP5K, INTS12, IST1, KANK2, KAZN, KDM8, KIAA0825, KIAA1586, KLHL32, KRTAP10-1, KRTAP10-10, KRTAP10-11, KRTAP10-12, KRTAP10-2, KRTAP10-3, KRTAP10-4, KRTAP10-5, KRTAP10-6, KRTAP10-7, KRTAP10-8, KRTAP10-9, KYAT1, KYNU, LCK, LCN8, LDLRAP1, LILRA1, LILRA2, LILRA3, LILRB1, LILRB2, LILRB3, LILRB4, LILRB5, LIMS1, LIMS3, LIMS4, LMBR1L, LYNX1-SLURP2, LYZL6, MALSU1, MAPRE3, MBD4, MCFD2, MCM2, MCMBP, MCRS1, MDM2, MID2, MINDY1, MKRN1, MKRN3, MLLT11, MLX, MON2, MORN3, MRFAP1, MRFAP1L1, MTMR4, MYBL2, MYL6, MYL6B, NAGK, NAV1, NEIL2, NEK6, NELFA, NELFCD, NELL1, NFYB, NIBAN1, NLRC4, NME7, NMRK1, NOP58, NR1H2, NTM, NTN4, NUFIP2, NUP62CL, OIT3, OPCML, OR1M1, OR7A10, OR7A17, OR7A5, OR7C1, OR7C2, OR7D2, OR7D4, OR7E24, OR7G1, OR7G2, OR7G3, OTUB1, PACSIN1, PACSIN2, PAF1, PARD6B, PBX3, PCNP, PDE4A, PDE4C, PDE4D, PGGHG, PHF11, PHF12, PLCD4, PMS1, PNKP, POMP, POPDC2, PPP2CA, PPP2R1A, PPP6R2, PRKACB, PRKAG1, PRKAG2, PRMT7, PSCA, PSMD2, RABL6, RASA1, RB1, RBBP5, RBBP7, RBCK1, RBP3, RBX1, RCAN2, RCOR3, RFPL1, RFPL2, RFPL3, RHOA, RIMBP2, RIPPLY1, RNF181, RNH1, RRS1, RTN1, RWDD4, SCAF1, SCEL, SCNM1, SEC23B, SETDB2-PHF11, SFI1, SFN, SHTN1, SIGLEC6, SKIC8, SLA, SLC22A17, SLC25A30, SMAD1, SMARCB1, SMCO1, SMYD3, SNAPC3, SNAPC5, SNF8, SNPH, SNRNP25, SNX8, SPAG8, SPIC, SPRED2, STAC, STAC2, STARD7, STRIP2, TADA2B, TAF1B, TBC1D23, TDP1, TEX2, TGM2, THADA, THAP10, THPO, TNFAIP8L2-SCNM1, TP53BP1, TPM3, TPM4, TRAPPC2L, TRIM32, TRIM50, TRIM73, TRIM74, TRIP10, TSNAX, TSTD2, TTC14, TUBG1, TUBG2, TXNDC5, UBA6, UBTD1, UBTD2, UBXN2B, UEVLD, USB1, USHBP1, UTP14A, UTP14C, VCL, VPS28, VPS33A, VPS39, WASHC3, XAB2, XPO5, XRCC4, XRN2, YJU2, ZBED1, ZBTB16, ZBTB49, ZC3HC1, ZFAND2B, ZFP3, ZFP37, ZFYVE26, ZIK1, ZMIZ2, ZNF100, ZNF101, ZNF107, ZNF112, ZNF117, ZNF136, ZNF138, ZNF20, ZNF202, ZNF23, ZNF254, ZNF286A, ZNF3, ZNF304, ZNF354A, ZNF410, ZNF417, ZNF418, ZNF419, ZNF420, ZNF429, ZNF430, ZNF436, ZNF439, ZNF440, ZNF443, ZNF487, ZNF493, ZNF506, ZNF527, ZNF540, ZNF551, ZNF563, ZNF568, ZNF572, ZNF582, ZNF587, ZNF594, ZNF619, ZNF624, ZNF625, ZNF626, ZNF627, ZNF658, ZNF66, ZNF660, ZNF669, ZNF675, ZNF676, ZNF678, ZNF681, ZNF682, ZNF695, ZNF700, ZNF708, ZNF709, ZNF714, ZNF718, ZNF723, ZNF727, ZNF729, ZNF730, ZNF732, ZNF735, ZNF738, ZNF772, ZNF773, ZNF776, ZNF799, ZNF814, ZNF829, ZNF830, ZNF84, ZNF844, ZNF846, ZNF878, ZNF879, ZNF883, ZNF891, ZNF90, ZNF91, ZNF92, ZNF99, ZNG1A, ZNG1B, ZNG1E, ZNG1F, ZSWIM2

Column: 41467_2024_46141_MOESM7_ESM.xlsx-Annotation-Gene_Symbol
Genes (441): ACD, ACTN3, ACTN4, AHNAK, AIRIM, ALG11, AP4M1, ARFGAP1, ARIH2, ARPC3, ASH2L, ASPH, ATG12, ATG9A, BAGE, BAGE3, BAGE4, BAGE5, BANP, BEND2, BLOC1S6, BMAL1, BYSL, C1QTNF1, C1QTNF6, C1orf116, C22orf31, C4orf33, CA8, CAGE1, CARF, CATIP, CCDC102B, CCDC198, CCDC70, CCL16, CCNC, CCNH, CD22, CD300LG, CD33, CDC34, CDCA7L, CDH11, CDKN2C, CDX1, CENATAC, CEP19, CERT1, CFAP298, CFAP298-TCP10L, CFAP70, CHCHD2, CIAPIN1, CIB3, CINP, CIRSR, CKB, CKLF, CKM, CLIP1, CMBL, CNPY2, COG4, COG8, COL20A1, COPB1, COPS8, COQ3, CPNE4, CPNE6, CPSF1, CPSF4, CRYBA1, CSTPP1, CUTC, CYREN, DCUN1D2, DCUN1D4, DGKG, DMTN, DNAAF19, DNAJB2, DPP8, DRC3, DTX2, DUS1L, EIF2B2, EIF4EBP1, EME1, EML1, EMSY, EPRS1, ERV3-1-ZNF117, ESRRG, EYA3, FAM221A, FAM89A, FCAR, FKBP6, FXR2, G2E3, G6PC2, GABPB1, GABRG1, GATA2, GCM2, GLRX3, GNL3, GP1BA, GPANK1, GPR68, GRN, GSTT4, GTSE1, GYS1, HDAC7, HECTD3, HEPACAM, HGS, HMBOX1, HOXA1, HSFY1, HSFY2, HYDIN, IGFN1, ING3, INPP5K, INTS12, IST1, KANK2, KAZN, KDM8, KIAA0825, KIAA1586, KLHL32, KRTAP10-1, KRTAP10-10, KRTAP10-11, KRTAP10-12, KRTAP10-2, KRTAP10-3, KRTAP10-4, KRTAP10-5, KRTAP10-6, KRTAP10-7, KRTAP10-8, KRTAP10-9, KYAT1, KYNU, LCK, LCN8, LDLRAP1, LILRA1, LILRA2, LILRA3, LILRB1, LILRB2, LILRB3, LILRB4, LILRB5, LIMS1, LIMS3, LIMS4, LMBR1L, LYNX1-SLURP2, LYZL6, MALSU1, MAPRE3, MBD4, MCFD2, MCM2, MCMBP, MCRS1, MDM2, MID2, MINDY1, MKRN1, MKRN3, MLLT11, MLX, MON2, MORN3, MRFAP1, MRFAP1L1, MTMR4, MYBL2, MYL6, MYL6B, NAGK, NAV1, NEIL2, NEK6, NELFA, NELFCD, NELL1, NFYB, NIBAN1, NLRC4, NME7, NMRK1, NOP58, NR1H2, NTM, NTN4, NUFIP2, NUP62CL, OIT3, OPCML, OR1M1, OR7A10, OR7A17, OR7A5, OR7C1, OR7C2, OR7D2, OR7D4, OR7E24, OR7G1, OR7G2, OR7G3, OTUB1, PACSIN1, PACSIN2, PAF1, PARD6B, PBX3, PCNP, PDE4A, PDE4C, PDE4D, PGGHG, PHF11, PHF12, PLCD4, PMS1, PNKP, POMP, POPDC2, PPP2CA, PPP2R1A, PPP6R2, PRKACB, PRKAG1, PRKAG2, PRMT7, PSCA, PSMD2, RABL6, RASA1, RB1, RBBP5, RBBP7, RBCK1, RBP3, RBX1, RCAN2, RCOR3, RFPL1, RFPL2, RFPL3, RHOA, RIMBP2, RIPPLY1, RNF181, RNH1, RRS1, RTN1, RWDD4, SCAF1, SCEL, SCNM1, SEC23B, SETDB2-PHF11, SFI1, SFN, SHTN1, SIGLEC6, SKIC8, SLA, SLC22A17, SLC25A30, SMAD1, SMARCB1, SMCO1, SMYD3, SNAPC3, SNAPC5, SNF8, SNPH, SNRNP25, SNX8, SPAG8, SPIC, SPRED2, STAC, STAC2, STARD7, STRIP2, TADA2B, TAF1B, TBC1D23, TDP1, TEX2, TGM2, THADA, THAP10, THPO, TNFAIP8L2-SCNM1, TP53BP1, TPM3, TPM4, TRAPPC2L, TRIM32, TRIM50, TRIM73, TRIM74, TRIP10, TSNAX, TSTD2, TTC14, TUBG1, TUBG2, TXNDC5, UBA6, UBTD1, UBTD2, UBXN2B, UEVLD, USB1, USHBP1, UTP14A, UTP14C, VCL, VPS28, VPS33A, VPS39, WASHC3, XAB2, XPO5, XRCC4, XRN2, YJU2, ZBED1, ZBTB16, ZBTB49, ZC3HC1, ZFAND2B, ZFP3, ZFP37, ZFYVE26, ZIK1, ZMIZ2, ZNF100, ZNF101, ZNF107, ZNF112, ZNF117, ZNF136, ZNF138, ZNF20, ZNF202, ZNF23, ZNF254, ZNF286A, ZNF3, ZNF304, ZNF354A, ZNF410, ZNF417, ZNF418, ZNF419, ZNF420, ZNF429, ZNF430, ZNF436, ZNF439, ZNF440, ZNF443, ZNF487, ZNF493, ZNF506, ZNF527, ZNF540, ZNF551, ZNF563, ZNF568, ZNF572, ZNF582, ZNF587, ZNF594, ZNF619, ZNF624, ZNF625, ZNF626, ZNF627, ZNF658, ZNF66, ZNF660, ZNF669, ZNF675, ZNF676, ZNF678, ZNF681, ZNF682, ZNF695, ZNF700, ZNF708, ZNF709, ZNF714, ZNF718, ZNF723, ZNF727, ZNF729, ZNF730, ZNF732, ZNF735, ZNF738, ZNF772, ZNF773, ZNF776, ZNF799, ZNF814, ZNF829, ZNF830, ZNF84, ZNF844, ZNF846, ZNF878, ZNF879, ZNF883, ZNF891, ZNF90, ZNF91, ZNF92, ZNF99, ZNG1A, ZNG1B, ZNG1E, ZNG1F, ZSWIM2
